Paper: PMC10176861 (part 1 of 2)
Source: Rummagene, which extracts columns of genes from supplementary tables. Genes are given as human symbols even where the study used another organism, and not in the table's order.

Column: 13059_2023_2957_MOESM3_ESM.xlsx-Table_S3-hgnc_id
Caption: name the remainder. As of January 2022, there were 19,220 HGNC-approved protein-coding genes for human—17,88**3**  Additional file 3: Table S3. HGNC genes without VGNC approved orthologs as of January 2022
Genes (1330): DAZ3, AMY2A, RAB6C, CT45A2, KRTAP9-4, BBS10, USP17L4, ERCC5, SPDYE11, RGPD5, GOLGA8R, CT45A10, HLA-E, CGB5, TRIM49C, POTEI, TRIM49, ASDURF, SPDYE3, NBPF20, RAB40AL, FOLH1, THSD8, AGAP4, PRAMEF18, SIGLEC16, SMIM44, ZNF735, DEFB108B, CIMIP3, ZNF254, TUBA4B, VCY, CFC1, FAM240B, IFNA17, TATDN2, C4B, EDDM13, OR2M3, DEFB104A, CDY1, UGT2B28, NPIPB3, CELF6, DLEU7, FCGR3B, PMIS2, CDRT15, ZBTB8B, TAS2R30, ORM1, AMY1A, USP17L22, CCDC144A, KRTAP2-3, MTCL3, RUMY2, SCGB1C2, MAGEA6, KRTAP6-1, HEPN1, CTRB1, GATD3, PRR20D, ZNF747, ADH1A, PNMA6E, CEMP1, RGL4, KRTAP4-1, KRTAP9-2, HSFY2, NPIPB11, LYZL2, TEX53, LRRC51, OR2L2, POM121C, PABPC1L2B, NBPF1, KIR2DS4, SUPT20HL2, PRAMEF6, SPDYE21, IFNA1, OR4C46, FOXD4L6, NBPF12, OR2S2, NPIPB8, SAA4, F8A3, PRR20E, EBLN2, CCDC74A, KRTAP22-2, TLX1, KRTAP5-10, ALG1L2, GAGE2A, MAGED4B, MBD3L2B, DEFB103B, ZNF138, MROH7, GOLGA8A, TBC1D3G, GPHRA, ZDHHC11B, MUSTN1, KRTAP4-6, SULT1A3, GOLGA6L19, TSPY3, TBC1D26, DEFB104B, FCGR2B, KIR2DL1, CDK11B, SCYGR7, TBC1D28, SERPINB3, CDK11A, CLN3, PNMA8C, SPANXN3, OC90, LRRC37A, SMIM31, MAGEA3, GOLGA6L10, FPR2, CT45A3, SPDYE9, ECSCR, ZNG1A, PRAMEF27, GAGE2D, LCE1D, KRTAP13-1, MS4A4E, KRTAP3-2, SSX7, OR2G2, ZNF266, ADH1B, SPRR5, GOSR2, GH2, TEX54, SPAG11B, KIR3DL3, ZNF738, TOMT, DHRS4, RGPD2, FBXW10, CXorf51A, TZMP1, OR2T5, KRTAP2-4, NBPF9, TBC1D3H, ZNF780A, TP53TG3E, NTPCR, VCX3B, PRAMEF14, CDRT15L2, PNMA6F, SPATA31A5, DEFB105B, OR10G8, GTF2IRD2B, ZNF98, LRTM3, CPXCR1, TSPY4, CTAGE9, FCGR2C, KRTAP21-1, DUX1, OR5K2, KRTAP1-5, TUBA3D, MMP24OS, ZNF776, KIR3DL1, HLA-DPB1, USP17L23, PRAMEF13, FAM90A26, MUC3B, KRTAP13-4, HLA-G, KRTAP10-12, CKMT1B, UQCRHL, PRR20C, C20orf204, TRIM74, IFNA13, DEFA3, HSFY1, ARHGAP11B, MTLN, CFHR1, TSPY2, SERF1A, ZNF429, MAS1L, OR2T10, GOLGA8T, EYS, GOLGA8K, IGLL5, LY6G6F, OR1A2, TINCR, MRFAP1, PIGY, APOBEC3F, ZNF737, NPIPB4, OPN1MW3, SMIM10L2B, UGT2A1, CTAG1B, KRTAP5-4, OR4F5, DEFA1, C1orf226, ZNF69, USP17L5, MSANTD5, ZNF765, FOXD4L4, TUSC1, OR4F29, SMIM10L2A, NXF2, USP17L3, MAGEB6, KCNE1, P2RX5, MBD3L3, ACOT2, HNRNPCL4, SUPT20HL1, OR10G4, SCYGR4, SPANXN5, POM121, KRTAP19-5, PYDC5, F8A1, OR8B2, HSPA1A, MAGEA2B, EIF3CL, OR4M2B, P3R3URF, GK, DEFB130B, ADH7, EEF1AKMT4, KRTAP22-1, RNASE10, APOBEC3A_B, DUX5, DHRS4L2, LCE1F, ZNF593OS, CT47A6, PCDH11X, PPIAL4F, OR10A2, POTEC, ZNF705A, RPE, TP53TG3C, EVPLL, HBG1, MRLN, VCX2, SCYGR10, LGALS9C, HSFX3, CSNK2A1, LCE1E, PTCD1, ZNF816, CCL4L1, NUTM2D, TRIM64B, ZSCAN5C, SPEGNB, KIR3DS1, ZNF491, RPL41, CCL15, SPRR2D, ZNF100, SPDYE5, GOLGA8B, NOMO3, CT45A5, CT45A9, NOTCH2NLB, TUBB8B, FAM236C, CDKN2A, IFNL4, PRODH, USP9Y, SPACA5, UQCRH, OR9G9, KRTAP10-1, CGB1, FAM156B, LGI1, MRPL30, OR4M2, SPATA31A7, SCYGR8, TMDD1, FCGR3A, ADH5, GOLGA6L2, TPTE, POLR2J, CRYAA, SIGLEC12, SPIB, MATR3, TAS2R19, OR51B2, TRIM34, GSTM2, IER3IP1, ZNF724, HLA-DMA, GRAPL, TP53TG3, BBS9, KRTAP4-8, USP17L10, ZNF823, GOLGA8O, KIR2DL4, FAM236A, KIR2DS3, SMIM38, GOLGA8H, NUDT11, NPIPB15, TSPY1, TAS2R31, FOXL3, ARHGAP8, KRTAP19-8, LCE1A, SMIM35, KRTAP9-7, FOXD4, ERVW-1, NOMO2, LCE2A, OR5H1, ZNF808, OR2T35, KRTAP4-9, TBC1D3D, KRTAP9-9, SSX2B, GOLGA6L22, ZNF717, BBS4, POLR2J2, ZNF223, SPACA5B, CCDC194, DPEP2NB, CCZ1, SYSRN, ARMS2, KRTAP5-5, SERPINA2, ZNF479, FRG2, PATE4, CT45A6, ZNF208, ZNF836, KRTAP5-6, OOSP4A, DYNLT2B, KRTAP9-3, CCL3L3, PRAMEF4, PSG3, SMIM40, ZNF681, PRR23D1, PRAMEF9, H2BC12L, OR2T8, ZNF846, SPDYE1, SPATA31A3, ZNF626, KRTAP5-9, TRIM43, ARHGAP19, CDY2B, OR2AJ1, CEACAM21, MAGEA9, SPRR2F, HP, PSORS1C2, RPA4, NOMO1, SIGLEC5, DEFB106B, PGA4, CT47A10, CTAGE1, SHPK, VN1R3, OR4N4C, PLGLB2, CFHR2, NBPF26, SPDYE13, RIMBP3B, USP17L2, AMY1B, HLA-DQB1, SIGLEC9, KRTAP1-1, HLA-DRB5, CTAGE4, CAGE1, RPL36A, CENPVL2, EOLA2, SPDYE16, KIR2DS2, NPIPB2, ERV3-1, SDHD, PDXDC1, MISFA, LILRB2, POU5F1B, USP17L24, ASAH2B, TAS2R43, USP17L20, USP17L12, PPIAL4H, ZNG1F, C4A, PLA2G4B, TBC1D3C, OR1L3, TRIM51, MAP1LC3B2, IFNA4, ADH1C, RNASE12, ETDA, SERF1B, CXorf49B, PTTG2, LGALS7B, SIGLEC7, FAM246B, TCP11X1, AGAP9, XAGE1A, KRTAP2-2, NPIPA5, NOTCH2NLC, MUC17, TRIM49D1, VCX3A, TBC1D3B, TVP23C, CALM3, NPIPB5, DMRTC1, MT1E, PRAMEF5, RGPD4, SMIM11, KRTAP1-3, SDIM1, UGT2B11, PBOV1, MAGEB4, MYEOV, KRTAP4-4, DEFA1B, S100A7A, PSG1, GAGE1, CT47A9, CT47A1, WFDC6, PANO1, KRTAP19-7, GGTLC2, PRSS41, OOSP3, HLA-C, POTEG, RSPH10B, VN1R1, ANXA8, H3-5, SPDYE15, OPN1MW, GPR42, KRTAP10-8, OR4X1, NUTM2G, ERVMER34-1, PRAMEF19, OR8D1, DAZ2, SIGLEC14, NAT8, NACA, ZNF28, PPIAL4C, USP17L18, AKR1C1, ZNF814, CNTNAP3B, KRTAP2-1, PEX39, SPANXA1, ZNF709, ZDHHC11, ANKRD30B, GOLGA6C, GTF2H2, SMIM39, HLA-DRB3, GPHRB, CGB7, OR5H14, GOLGA8N, KRT6C, FBXL8, STX16, ZNF587B, SPAAR, CFC1B, GALNT4, TP53TG3F, ZNF117, IFNA16, PILRB, MICB, ZNF486, KRTAP19-2, FAM25C, DDTL, CSAG3, SMIM43, SSX2, VN1R4, AMY1C, GOLGA6A, CKMT1A, LY75, C20orf203, BPY2C, BLID, CCL4, ZXDB, PPIAL4E, FOXO3B, PWP2, ACOT1, GOLGA6L9, DGCR2, ATP5MGL, NBPF19, MAGEC1, HMCN2, RGPD6, ORM2, C17orf114, PRAMEF26, RABL2A, CTXND1, DEFB105A, PSG7, SCYGR1, EIF2S3B, LGALS7, SCYGR3, USP17L19, CENPVL3, HLA-DPA1, GYPB, TBC1D3K, GOLGA6B, SPRR2A, USP17L21, ZNG1C, ZNF93, APOBEC3A, TP53TG3B, PRAMEF7, NPIPA1, POTEB3, NPIPB6, TARBP1, SPATA31A6, KLK9, KRT6B, SMIM28, CST2, ZNF20, DEFA4, EBLN1, ZNF701, GOLGA8F, TAS2R36, TPSD1, NCBP2AS2, GAGE12J, C4B_2, KRTAP9-8, CAPNS2, GAGE2E, PRDM7, CXorf51B, KRTAP12-1, LNP1, PAGE2B, POTED, HBA1, GAGE2C, TCEAL6, SIK1, RNASE11, OR12D1, EIF3C, ACTR3C, OR2A42, GLUD2, EBI3, FAM86B2, ARHGEF35, OR1D5, KRTAP4-7, SPIN2A, RHOXF1, ZNG1B, SPIN2B, ZNF813, UGT2B17, RBMY1F, MUC16, STEAP1B, TYW1, SPANXD, RABL2B, TSPY10, KCNJ18, ZNF705B, CBS, DEFB130A, FOXD4L1, OR2T33, PRSS51, HBA2, LBHD1, KIR2DS5, MT1H, HNRNPA1L2, C3orf85, CCL3, BMP8A, FAM246C, PRAMEF10, ZNF844, RIMBP3C, GOLGA8J, USP17L26, UPK3BL2, OR2M2, KRTAP19-1, SPDYE14, MUC8, OR5H2, AIM2, OR4F3, PGBD3, CNPY2, RAB6D, CT47A2, UGT2B15, CD8B2, OR2T12, WASHC1, GAGE7, TIMM23B, HRURF, PPIAL4D, DUX3, HSD3B1, MIA2, SLX1B, EIF1AY, GAGE13, CPHXL, GAGE12F, KRTAP9-6, GAGE2B, PAGE2, FAHD2A, LUC7L2, ZNF85, USP17L13, CHRNA7, PPIAL4A, PABPC1L2A, NBPF6, MYCBP, ZC3H11B, POLR2J3, FFAR3, OBP2B, RAPGEF6, ZNF723, NBPF11, ZNF727, NLRP2B, CDY2A, FRG2B, RGPD3, HMHB1, BBS5, SMIM36, CTAG2, TMEM191C, PRAMEF15, APOL1, KRTAP20-4, CRIPTO, GAGE10, MAGEA2, ZCCHC18, KRTAP10-5, HTD2, PGA3, LCE3E, KIR2DL5B, USP17L25, DEFB131B, ARL17B, DEFB4A, TP53TG3D, GREP1, CTAG1A, ULBP2, TUBA1B, ZNF66, HNRNPCL3, LILRB3, ANXA8L1, LYZL1, OR4A16, CLC, TMEM271, SSX4, KHDC1, PRR23D2, IFNA7, HLA-DQA1, BBS12, YY2, GAGE8, HSFX4, PIGBOS1, ZNF177, ZNF761, GAGE5, USP17L1, NPIPA8, WASHC2A, LILRA2, UGT2B10, ARL17A, RBMY1B, TNFRSF10D, SCYGR2, CCZ1B, ZNF91, BOLA2B, NUDT4B, MLF1, KRTAP4-11, PRB1, POTEJ, NPY4R2, PRAMEF11, CT47A11, KRTAP10-9, ZNF610, XAGE1B, SEM1, TMEM191B, PRB2, RBMY1J, BCKDHA, VN1R5, SHLD3, ERVV-2, GOLGA6L6, CCL4L2, MZT2B, KRTAP4-12, INO80B, MAGEC3, PRB3, RPGR, USP17L28, EXOC1L, SPANXB1, PRR20G, LCE2C, SPATA13, NBPF14, HCAR2, MUC3A, SPRR2E, MSH5, NFILZ, CSH2, ZNF880, OPN1MW2, MUC12, MRPS17, SPDYE12, PRAMEF8, KRABD1, HIGD2B, C19orf85, SPATA31A1, OR4F21, FAM86B1, KRTAP10-10, OR13C9, PRY, ZNF726, PRAMEF25, RLN1, RUMY4, ZNF594, RBMY1E, PSORS1C1, PERCC1, KLF18, OR5F1, IFNL2, KIR2DL2, FAM153A, SPDYE8, POTEM, SLCO1B3, HSPA1B, OR2AK2, BAGE3, USP17L11, PLGLB1, KRTAP13-3, GAGE12G, DUX4, SCHIP1, GTF2H2C, DAZ4, SLC35G4, GOLGA6L4, SMN1, TMED6, PLK5, CT47A7, RGPD8, B3GALT9, CNTNAP3, CSH1, POTEE, SLC35G3, TSPY8, PRY2, OR8G1, CTAGE6, OR56A5, NDUFA7, LILRA3, PRAMEF1, POTEB, KRTAP12-2, XCL1, GSTT1, POTEB2, LRRC37A2, USP17L15, TBC1D3E, ZNF763, TBC1D3L, KLRC2, CLEC18B, TRAPPC2B, FAM120AOS, VPS33A, SPEM3, PSG5, TMSB15A, GOLGA8S, METTL2A, UQCR11, PSG6, STIMATE, LIMS4, SIRPB1, SCYGR6, TRAPPC2, XK, FNTB, MT1M, PRB4, FAM236D, GIMAP5, TBC1D3F, TM4SF19, CSNK2A3, RGPD1, OR5T3, GOLGA6D, ZNF487, BAGE5, OBP2A, BAGE, LIMS3, TAS2R46, DEFB131A, RUMY3, SAGE1, ZNF347, GAGE12B, RUMY1, CT45A1, AGAP6, MUC19, NT5C1B, RHD, KRTAP5-7, SSX5, CENPVL1, SRGAP2C, KRTAP19-4, KIR2DL5A, HLA-DQB2, NANOGP8, SPANXC, ZFP41, TRIM48, CSAG2, SPDYE10, GAGE12I, LILRB1, ZNG1E, CCL3L1, RAET1L, LCE4A, GGTLC3, HLA-B, GOLGA8Q, SNURF, CARD16, PPP2R3B, OR2T34, SPATA31D3, ZNF705D, GOLGA6L7, GAGE12E, CXorf49, DEFB4B, KRTAP5-8, OR1D4, POMZP3, RASA4B, TPSB2, ARMCX4, CT47A8, ETDC, HSFX2, KRTAP19-3, CFHR3, EVI2A, KIR2DL3, RHOXF2, TPSAB1, HLA-DRB1, CTAGE8, AARSD1, BBS1, OR7G2, USP17L17, GAGE12H, OR2J2, TRIM73, NANOG, CST3, BRD3OS, EIF5AL1, RTL8C, POTEF, PATE3, OR10H5, TLR9, TBC1D3I, OXCT2, VPS4A, KLRC4, MAGEA9B, SMIM41, MYOCOS, KRTAP21-3, OR8K3, MICA, CLEC18C, FAHD2B, HPR, MBD3L5, LCN6, NXF2B, CHRFAM7A, LILRA6, CCDC74B, RFPL1, OR11H1, WASHC2C, LCE3D, RFPL4A, PSG11, PRH1, C2orf81, PGA5, RBMY1A1, PPIAL4G, HLA-DRA, CLEC18A, NUTM2E, TRIM77, ZNF660, GTF2H2C_2, ZNF492, CT47B1, VCY1B, HLA-DQA2, DEFB107A, ICOSLG, NPIPB13, ATAD3A, SULT1A4, NBPF15, SMIM2, MUC21, PRAMEF2, RHCE, PGAM4, DGCR6L, POTEH, ADH6, U2AF1, PTTG1IP2, GH1, KRTAP5-1, ZNF417, TRIM61, SYT15, ADM5, LGALS9B, MBD3L2, TAS2R45, CGB8, TCEAL3, PRR33, SOHLH2, KRTAP10-3, CSAG1, USP17L30, CCDC195, CSHL1, SMIM34, SLC35G5, RTL8B, GOLGA6L1, STH, GTPBP6, NUTM2F, KLRC3, DGCR6, APOL4, CT45A8, CNTNAP3C, IFNL3, TAS2R50, RIMBP3, RBMY1C, FOXD4L5, NBPF10, SPANXN2, SSX1, DEFB107B, SPAG11A, KRTAP5-2, GSTT2, XNDC1N, ADH4, NOTCH2NLA, CT45A7, ANP32D, MAP1LC3B, H3Y2, ZNF676, LITAFD, FAM47A, SPDYE2B, KRTAP10-7, TBC1D3, JTB, OR11H2, POU5F2, ZNF493, GSTT4, TRIM43B, AKR7L, OR4A5, RHOXF2B, HNRNPCL2, OR2L8, FAM25A, GAGE6, ZNF888, CALM2, STRIT1, OR2A1, EOLA1, UBTFL1, PPP3R2, ZNF83, MT1G, NDUFC2, IFNA10, DEFB106A, AQP12A, OR5AC2, FAM25G, SMIM42, GGTA1, USP17L29, ANKRD36B, HLA-DRB4, C13orf42, NPIPB12, BAGE4, RASA4, KRTAP20-3, FAM246A, TRIM64, OR14A2, ZNF658, NBPF4, FOXD4L3, SLX1A, RSPH10B2, H3-7, EEF1E1, NPIPA7, KRTAP19-6, CTAGE15, AQP12B, UPK3BL1, C10orf143, IGFL4, LRRC37B, HSFX1, FBXW10B, C2orf92, FAM156A, GSTT2B, PNMA8B, ZNF587, PRR20A, HBG2, IGLL1, RBMY1D, MBD3L4, CCDC200, DAZ1, ERVV-1, USP17L27, SCYGR5, ZNF705G, OR2T7, VCX, METTL2B, RFPL4AL1, LPP, FAM47E, TAS2R33, GAGE12D, CT47A5, CYP2D7, HLA-DMB, MARCOL, OR10G2, PRAMEF33, USP17L8, BIVM, CT47A12, OR2H2, BOLA2, C1QTNF9B, KRTAP10-6, GTF2IRD2, FAM240C, PPAN, VHLL, OOSP1, TMSB15B, PABPC4L, CGB2, ZXDA, F8A2, CHMP1B, SMN2, LGALS14, H2AL3, ANKRD36, BPY2, NUTM2A, GYPE, ATXN8, PCDH11Y, GOLGA8G, AMY2B, TMSB4X, TMEM238L, FAM236B, LRRC37A3, BPY2B, SPDYE17, PRR20B, SCGB1C1, GAGE4, TMEM265, H3Y1, SPDYE6, CGB3, TVP23B, SRGAP2B, GAGE12C, C10orf95, CORO7, GOLGA8M, EPPIN, LCE2B, OR2A4, HLA-A, CELA3B, ZNF525, TGIF2LY, RNASE13, LILRA1, SPANXA2, NPIPA3, USP17L7, KIR3DL2, SSX4B, SARS2, HLA-F, HLA-DOB, ETDB, CT47A3, ZNF749, RBM27, PSG8, SPDYE2, KRTAP10-4, LCE2D, MUC2, DEFB103A, CDY1B, CT47A4, HLA-DOA, SUMO4, SPATA31D4, XCL2, CASTOR2, GGT1, TRIM49D2, OR51A2, ANKRD20A1, OR4F16, NUTM2B, KRTAP20-2, AGAP5, C11orf98, HNRNPCL1, NPIPB9, KRTAP21-2, TUBA3E, NPIPA2, DMRTC1B, RNASE3, KIR2DS1

Column: 13059_2023_2957_MOESM3_ESM.xlsx-Table_S3-hgnc_symbol
Genes (1330): KIR3DS1, PRR33, NPIPB2, GOLGA8A, F8A2, OOSP3, GOLGA6L2, SRGAP2B, TUBB8B, ARL17B, OR2T33, LPP, RIMBP3B, HLA-DPB1, AMY1B, KIR2DL3, ZNF747, SPDYE6, MBD3L2B, GPR42, PRAMEF1, NBPF14, TCEAL3, SIGLEC7, SCYGR4, TMDD1, TRIM43, SHPK, OR2T5, UBTFL1, RAET1L, TP53TG3D, GYPB, VPS33A, HSFX4, IFNA7, SPRR2A, FAM86B1, FCGR3B, PLK5, USP17L25, ZSCAN5C, PRR20E, CGB5, RUMY2, CDRT15L2, DEFB104A, MUC3B, GK, RHCE, PILRB, LRRC37A2, HLA-DOB, AARSD1, WASHC2C, USP17L27, BRD3OS, CDY2B, EEF1E1, SPATA13, OR2AJ1, KRTAP5-6, GAGE10, SPANXB1, DYNLT2B, GTF2IRD2B, TRIM48, MATR3, NTPCR, RGPD3, POTEC, FAM236D, KRTAP4-6, GTF2H2C, POTEB3, ARMCX4, ZNF138, ADH4, TRIM43B, ADH5, ARMS2, AGAP6, FAM90A26, FAM25C, KRTAP10-3, DGCR2, DDTL, AMY1C, XK, SAA4, OR4A5, TPSAB1, MAGEC1, BBS1, FCGR3A, SPDYE14, CCL3L3, CT47A2, NBPF10, PPAN, MIA2, GAGE12F, HEPN1, CSH1, PRAMEF14, FAM156B, MAGEB4, ZNF98, PNMA6F, TSPY1, MUC2, LCE1F, IFNA4, ZNF723, RASA4B, NANOG, SMIM10L2A, HLA-DPA1, GTF2H2C_2, ERV3-1, MAGEA6, SERPINA2, ZNF749, KIR2DL2, USP9Y, VHLL, TEX54, CSHL1, DUX1, OR10G8, NBPF20, PPIAL4A, CGB8, CDY1, LCE2A, KRTAP2-1, SMIM34, PRAMEF6, ZNF888, ZNF724, PABPC1L2B, ZNF676, ZNF69, PAGE2, SPDYE15, DEFB106A, OR2T7, NBPF11, CT47A9, FAM236B, FBXW10B, FFAR3, UQCRH, LNP1, SIRPB1, GYPE, ZNF816, DHRS4L2, CPHXL, GAGE12C, CNPY2, LYZL1, OR1A2, GAGE12E, LGALS9C, NPIPA1, BBS5, DAZ1, MUC17, SPANXA2, PSG11, RTL8C, NUTM2B, KRTAP10-7, CTAGE4, OOSP4A, SMIM2, PPIAL4F, ORM2, ZNF737, BBS12, GOLGA6L6, SHLD3, PDXDC1, ZNF93, ZBTB8B, CEMP1, HLA-C, TRIM34, TMSB15A, GOLGA6A, ERVMER34-1, ACOT2, RIMBP3C, METTL2B, SPIN2A, SPANXN5, EIF5AL1, FOXL3, GAGE2A, OR2L2, NDUFA7, MAS1L, ZXDA, FAM246B, PNMA8C, OR1D4, DEFB103B, ALG1L2, OR9G9, ZNF610, GAGE1, METTL2A, KRTAP10-4, CT45A6, TBC1D3E, TVP23B, RBMY1C, LRRC37A, RGPD1, ZNF765, FCGR2B, DEFB105A, PEX39, CT47A1, TSPY4, POTEB2, OR2M3, IFNA17, CCZ1B, PTTG1IP2, OOSP1, ZCCHC18, LCE4A, NPIPB5, SPDYE17, NPIPB11, USP17L30, AGAP9, GSTT2B, HNRNPCL3, IFNA10, RNASE11, NOMO2, HLA-DRB1, TBC1D3D, HLA-DQB1, RNASE13, KRTAP13-1, H3-5, SMIM35, ZNF836, APOBEC3F, KIR2DS3, NUDT11, LUC7L2, UGT2B15, SMIM28, EVI2A, SPAAR, PRAMEF15, TP53TG3C, RBM27, FOXO3B, SCHIP1, USP17L5, LGALS7, MROH7, PRR23D2, OR1D5, EBLN1, HLA-DRB4, TUBA1B, ANXA8, PRY2, FAM153A, CLEC18A, HSFX2, CT45A8, P2RX5, KRTAP10-10, OR4F16, TBC1D3F, CT47A10, ETDA, PRAMEF11, ZNG1F, SPANXA1, GOLGA8K, DEFB4A, TRAPPC2, SUPT20HL2, BOLA2, OR2T35, GOSR2, FOXD4L3, PABPC1L2A, OR5H1, RIMBP3, SPEGNB, KRTAP5-2, LGI1, MT1H, RPE, SSX5, SPDYE13, GGTLC2, KLRC3, UGT2B28, EIF3CL, C3orf85, FCGR2C, ZNF492, PSG8, SPANXN2, LILRA6, TAS2R31, POU5F2, ANP32D, GPHRA, PYDC5, LCE2B, SDIM1, PCDH11Y, LILRB1, FAM236C, CNTNAP3, HMHB1, CXorf49, SPATA31D4, SPDYE10, PRAMEF7, ZNF705D, POTEB, PRAMEF25, EBLN2, GSTT1, ZNF709, GLUD2, RGPD5, USP17L3, STEAP1B, GGTLC3, SPRR2D, NLRP2B, OR7G2, DLEU7, RFPL1, KIR2DL5A, VCY, GOLGA6L4, ZNF761, RPA4, CLN3, SNURF, ORM1, MRFAP1, ACOT1, GAGE2B, SMIM39, FAM246C, SPDYE5, SUMO4, PERCC1, KRTAP5-4, LRRC37A3, VN1R4, OR12D1, BBS10, HLA-DRB3, CLC, KRABD1, ERVV-1, MRPL30, BPY2B, RSPH10B, KRTAP21-1, DEFA4, EYS, CT45A9, HNRNPCL2, PTCD1, MT1G, KRT6B, PSG1, FAM240C, HBG2, RNASE10, KRTAP21-2, NPIPA5, TBC1D3B, GTF2IRD2, ZNF486, KLRC4, LIMS4, LILRA1, KRTAP12-1, STH, CCDC200, AMY1A, MAP1LC3B, KRTAP1-3, SPIN2B, CT47A7, GAGE13, OR2A1, WASHC2A, C10orf143, HSFX1, AQP12A, NOTCH2NLB, GAGE2C, CTRB1, PSORS1C1, TUSC1, RAB40AL, GGTA1, SSX1, ZNF83, KRTAP9-2, OR2AK2, TBC1D3, ATXN8, TMSB4X, MAGEA2, TAS2R43, CT45A5, OR8D1, SPANXC, PSORS1C2, TMEM271, TOMT, RABL2A, NUTM2F, KRT6C, AGAP4, DEFB4B, NUTM2A, RSPH10B2, GOLGA8M, KRTAP22-1, CCL3L1, GOLGA8O, OR10H5, MYCBP, VCX3A, SMIM44, HBG1, BPY2C, ZNF705G, SERF1A, TPSB2, CSNK2A3, KIR2DL1, TRIM77, FAM246A, ZNF100, INO80B, TAS2R33, MT1M, KRTAP9-8, SPANXD, SMIM38, GOLGA8Q, ERCC5, KRTAP2-3, KRTAP5-1, HLA-G, DEFB106B, KRTAP5-10, PRR20G, DEFB131A, TVP23C, STX16, FOXD4L1, CTAGE6, RFPL4A, UGT2B10, OR11H2, OR2T34, KRTAP19-5, OR5H2, KRTAP3-2, LGALS7B, EPPIN, ADH7, ZNG1A, SLCO1B3, APOBEC3A_B, SPACA5, TRIM49C, SPAG11A, KRTAP21-3, KRTAP1-1, OR1L3, H2AL3, MSH5, CBS, TP53TG3B, DAZ4, SPDYE21, SERF1B, USP17L12, BPY2, TAS2R45, C2orf92, SMN2, TRIM74, ASAH2B, CCDC194, TRIM49D1, PIGY, POTEM, SMIM43, TIMM23B, NBPF19, USP17L18, GOLGA6L10, GAGE6, OR4X1, GOLGA6B, DEFB104B, ZNF717, CGB2, ADH1A, PSG7, LCE1D, ETDC, CT47A4, PRODH, KRTAP4-1, SPRR5, SPANXN3, HP, CELA3B, SPATA31A1, MAP1LC3B2, FAM156A, SCYGR3, GOLGA8N, PRAMEF5, OR5H14, ZNF735, FOXD4L6, PRAMEF2, STIMATE, CT45A1, PTTG2, PNMA6E, NOMO1, USP17L11, PRB2, PPIAL4H, GOLGA8F, CT45A7, DUX4, KRTAP12-2, NBPF1, CENPVL2, UPK3BL1, LCE1E, SSX4B, RAPGEF6, CT45A2, FAM47E, GAGE5, USP17L8, KRTAP9-4, SPATA31A5, CNTNAP3C, OR11H1, POMZP3, MAGED4B, TMEM265, LCE3E, OR14A2, TRAPPC2B, SCYGR5, SPRR2E, ZNF846, HSFY2, PSG5, BAGE4, GAGE12J, MISFA, LGALS14, ZNF660, RGL4, PRAMEF10, MUC12, SLC35G4, TAS2R46, MBD3L5, VCY1B, KRTAP20-2, RBMY1F, KIR2DS2, MZT2B, GAGE12B, PRH1, TPSD1, CENPVL3, ZNF28, TUBA4B, MMP24OS, PRR20D, OR5F1, MYOCOS, MT1E, SPDYE2, UGT2B11, C2orf81, MLF1, PRB4, CCDC74B, XNDC1N, TAS2R36, SPDYE2B, KCNJ18, FBXL8, TAS2R50, BAGE3, NPIPB4, HLA-DQB2, OR2T12, EVPLL, KRTAP9-6, PGBD3, KRTAP19-3, LRRC51, CCDC195, USP17L24, SLC35G5, DEFA1, KIR3DL3, GSTT2, UGT2B17, TBC1D26, KIR2DL4, OR2T10, PGA5, PRAMEF4, UPK3BL2, USP17L19, OPN1MW, OR51B2, OR4F29, HNRNPCL1, TCP11X1, GTPBP6, TGIF2LY, VCX2, ANKRD20A1, LRRC37B, CT47A12, DEFB107A, ATP5MGL, LCE3D, PGA4, KRTAP5-9, CT47A3, ZNF117, CLEC18B, SIGLEC5, ZNF844, MAGEA3, CDKN2A, PRR23D1, CFC1, DHRS4, USP17L7, TSPY8, GOLGA8R, CDY2A, KRTAP19-2, NT5C1B, DMRTC1B, NACA, PBOV1, DEFB130B, CXorf51B, RGPD2, BLID, HNRNPA1L2, C10orf95, TARBP1, ERVW-1, RBMY1D, KRTAP4-7, CNTNAP3B, PPIAL4D, ADH1C, SEM1, TMEM191C, VN1R3, GAGE7, C13orf42, ANKRD36, LCN6, ZNF223, C20orf204, OR51A2, BIVM, LILRA3, GAGE2E, OR4F3, RBMY1E, FAM86B2, CT47B1, KRTAP6-1, USP17L4, FOXD4L4, HBA1, RGPD6, CFHR1, OR13C9, ZNF587B, MBD3L4, KRTAP19-8, CAPNS2, CSAG2, CDK11A, SPDYE8, FBXW10, KRTAP13-3, TM4SF19, HSFX3, CTAGE15, LCE2C, GOLGA8G, KRTAP2-2, USP17L17, TMSB15B, SLX1A, HSPA1A, IFNL3, RBMY1B, SCYGR2, KRTAP20-3, HMCN2, SCYGR1, DEFB131B, PRAMEF9, KRTAP4-8, OR8G1, MUC16, TBC1D3C, KRTAP13-4, GSTM2, CLEC18C, CHMP1B, VCX3B, SPDYE11, C20orf203, RPGR, POLR2J, PRAMEF18, USP17L26, OR4F21, PPP3R2, SSX2, ZNF66, FOXD4, CCZ1, IGLL1, SPATA31D3, ZNF594, KHDC1, EXOC1L, FOXD4L5, OR2L8, PLGLB1, ADH6, ZNF487, MICB, KIR3DL1, ZNF726, EIF1AY, KLK9, TP53TG3E, GPHRB, NBPF4, OR2S2, ZNF705A, ANKRD36B, TBC1D3H, PSG6, CFHR2, CGB7, ZNF823, ZNF254, CCL4L1, FRG2B, H2BC12L, TUBA3D, PATE4, ZNF593OS, GAGE4, CGB3, ANXA8L1, CRYAA, CT45A3, RNASE12, TLX1, PAGE2B, MYEOV, CAGE1, SLX1B, IGFL4, SPDYE16, KRTAP5-8, KLF18, ZNF587, NUDT4B, OR8K3, POLR2J2, MUSTN1, ZDHHC11, TSPY10, SPDYE3, SUPT20HL1, RTL8B, CTAGE8, ZNF808, FAHD2A, SPACA5B, NPIPA7, U2AF1, ZNF763, CELF6, GOLGA6L7, ZNF208, CCL4L2, KCNE1, SYT15, EIF3C, HLA-DMB, LIMS3, EOLA1, BBS4, SPATA31A6, PRR20A, OR4N4C, C1orf226, NBPF6, KIR2DS4, ZNF681, PCDH11X, KRTAP19-4, CPXCR1, DGCR6L, GGT1, RUMY4, HLA-DOA, GH1, OR2T8, ACTR3C, MYO18A, CT47A8, PABPC4L, C19orf85, OR10G2, SPEM3, VN1R5, F8A3, CARD16, GREP1, EIF2S3B, XAGE1A, SSX2B, ZNF479, CXorf49B, NBPF12, DEFA3, GOLGA6L9, NDUFC2, CHRFAM7A, C4B, ZNF626, HCAR2, NUTM2D, OR4M2, ZNG1E, TSPY2, CTAGE9, ZNF20, SLC35G3, NBPF26, USP17L15, CFC1B, GOLGA6L1, OR5T3, TRIM61, CALM2, SPAG11B, NPIPA8, SMIM40, RGPD8, AKR7L, IFNA1, GOLGA8B, SERPINB3, KRTAP10-5, JTB, OR4C46, S100A7A, UQCR11, RGPD4, TMED6, APOBEC3A, ZNF727, SMIM10L2B, OR8B2, WASHC1, OR2G2, GOLGA6L22, SULT1A3, MUC3A, USP17L29, RBMY1J, OR4M2B, RHD, CEACAM21, KIR2DL5B, OR2A4, ZNF658, CSAG1, TAS2R30, H3Y1, OR4F5, PPIAL4G, SOHLH2, SPATA31A7, CCDC74A, B3GALT9, TYW1, AGAP5, CT47A11, KRTAP1-5, POLR2J3, MAGEB6, ARHGEF35, PATE3, LCE2D, ZNF705B, MICA, OR2H2, CT45A10, GIMAP5, ANKRD30B, MAGEA9B, MUC19, SMIM11, UQCRHL, PIGBOS1, PRB1, GALNT4, DAZ3, GOLGA8S, PRB3, MAGEC3, GOLGA8T, CYP2D7, TEX53, ZNF780A, ASDURF, PRY, NPIPA3, RUMY3, PRR20B, OR2A42, HLA-B, SCYGR7, POM121C, CORO7, NAT8, IGLL5, USP17L23, FAM120AOS, CALM3, SCYGR10, AIM2, HSFY1, USP17L21, RASA4, LILRA2, RLN1, RHOXF1, SSX7, GAGE12H, OC90, C4B_2, HSD3B1, SCYGR8, DUX5, LILRB2, SIK1, BMP8A, PGA3, GAGE8, CCL15, FAM47A, MAGEA2B, NBPF15, TBC1D28, NOTCH2NLA, KRTAP5-5, OR10G4, TMEM191B, HLA-DQA1, KRTAP22-2, CDRT15, OR2M2, PRSS51, RBMY1A1, OR10A2, HRURF, KRTAP19-6, USP17L13, GOLGA6D, ARL17A, ATAD3A, NPIPB3, SPRR2F, ZC3H11B, SIGLEC12, OR4A16, NXF2, GAGE12D, SIGLEC9, CDK11B, CXorf51A, KRTAP19-7, ZNF493, LRTM3, CST2, USP17L10, PRSS41, EEF1AKMT4, ETDB, SPATA31A3, GOLGA8H, LYZL2, USP17L1, KIR2DS5, STRIT1, NUTM2G, CKMT1B, ADM5, AMY2B, KRTAP4-4, TBC1D3K, OR5AC2, POTEF, FAM25A, KRTAP9-9, BAGE5, SULT1A4, FAM240B, NPIPB12, RPL41, KRTAP10-12, F8A1, LCE1A, ZNF738, POM121, KRTAP20-4, SMIM31, TPTE, SCGB1C1, SARS2, SMN1, RHOXF2B, DEFB130A, TINCR, GAGE2D, IER3IP1, OR56A5, ARHGAP11B, HPR, PNMA8B, LBHD1, DGCR6, CSAG3, APOL1, RHOXF2, SCYGR6, PANO1, OR5K2, SIGLEC16, GAGE12I, C11orf98, TP53TG3, SRGAP2C, KIR3DL2, POTED, KRTAP10-9, TNFRSF10D, GOLGA8J, IFNL4, TBC1D3L, PPIAL4C, ZNF813, PGAM4, SMIM42, KRTAP9-3, ZNF85, CIMIP3, ADH1B, PRAMEF33, TAS2R19, RAB6C, MBD3L3, OPN1MW3, FAM25G, TP53TG3F, PRDM7, KRTAP2-4, ERVV-2, OR2J2, POTEH, GRAPL, KRTAP10-6, NOMO3, AQP12B, MUC8, SDHD, CTXND1, H3Y2, HTD2, LILRB3, PRAMEF13, CFHR3, RNASE3, SCGB1C2, PMIS2, CD8B2, MRPS17, USP17L20, NPY4R2, MTLN, MSANTD5, XCL2, SMIM41, POU5F1B, KLRC2, SPIB, NBPF9, CTAG1B, DEFB105B, DMRTC1, CHRNA7, ZNF347, SMIM36, ZNF491, MUC21, KRTAP4-9, ZNF814, NFILZ, TUBA3E, DPEP2NB, KIR2DS1, DEFB107B, XCL1, PRR20C, ZNF177, TBC1D3G, SPDYE1, WFDC6, PSG3, RFPL4AL1, IFNA16, TMEM238L, CCL4, CSNK2A1, UGT2A1, TBC1D3I, KRTAP9-7, VCX, USP17L22, PRAMEF8, ZXDB, DUX3, HLA-A, POTEG, ZNF417, ZNF701, POTEE, POTEI, NPIPA2, LY75, ZNF880, ZNF91, SAGE1, EOLA2, CTAG2, CT47A6, MAGEA9, BOLA2B, USP17L2, TZMP1, SYSRN, MARCOL, FRG2, KRTAP10-8, GATD3, BBS9, HSPA1B, CCL3, FNTB, NPIPB8, C1QTNF9B, TRIM49, PPIAL4E, CTAGE1, HLA-DRB5, ZFP41, LITAFD, SIGLEC14, CST3, VPS4A, MBD3L2, RABL2B, PPP2R3B, ZDHHC11B, ECSCR, TATDN2, KRTAP4-11, MS4A4E, OBP2A, AKR1C1, SPDYE9, POTEJ, TRIM49D2, KRTAP10-1, ZNF776, LOC102724197, GTF2H2, KRTAP4-12, PRAMEF26, NOTCH2NLC, PRAMEF27, FAM236A, ARHGAP19, CENPVL1, NANOGP8, EBI3, CKMT1A, DAZ2, FAHD2B, GOLGA6C, OBP2B, AMY2A, DEFA1B, BAGE, ICOSLG, KRTAP19-1, ZNG1B, USP17L28, P3R3URF, DEFB103A, YY2, HLA-DRA, DEFB108B, MTCL3, NUTM2E, MRLN, CCDC144A, ULBP2, SSX4, RPL36A, KRTAP5-7, CSH2, HIGD2B, APOL4, NCBP2AS2, SPDYE12, HLA-DQA2, HLA-F, GSTT4, LGALS9B, NPIPB6, ARHGAP8, OXCT2, FOLH1, OPN1MW2, HLA-DMA, ZNF429, HBA2, ZNF266, NPIPB13, PLGLB2, TRIM64B, TRIM73, NPIPB15, RUMY1, TRIM51, IFNL2, IFNA13, PWP2, TRIM64, TLR9, GOLGA6L19, HLA-E, HNRNPCL4, NXF2B, PLA2G4B, CTAG1A, GAGE12G, CGB1, FPR2, XAGE1B, CDY1B, CT47A5, C4A, EDDM13, CASTOR2, BCKDHA, PRAMEF19, VN1R1, C17orf114, ZNF525, CRIPTO, LY6G6F, NPIPB9, RAB6D, GH2, TCEAL6, TSPY3, THSD8
